Source: Rummagene, which extracts columns of genes from supplementary tables. Genes are given as human symbols even where the study used another organism, and not in the table's order.

Genes (61): AHNAK, SRPRB, EPRS1, WARS1, SRP68, RPL31, FARSA, CACYBP, RAN, IMPDH1, MYH9, CCT6A, XRCC6, FLNB, RPA1, EIF3A, FKBP4, LMNA, EIF2S1, EIF4A2, AHCYL1, RPS20, SND1, MAP4, PA2G4, PTBP1, RPS25, AIMP1, FSCN1, PGD, RPS2, NME2, GAPVD1, YBX1, RUVBL1, ZC3HAV1, FMR1, ASS1, PDIA3, KTN1, CSRP1, HNRNPA1, RPS7, FUBP3, EEF1A1, GSPT1, TES, TXNRD1, PABPC1, LARS1, GMDS, RPL23, HSPD1, RPL27A, STXBP1, SEPTIN7, EIF4G1, SYNCRIP, MDH1, CCT8, LARP4
Column: pnas.2217476120.sapp.pdf-7-Unnamed_1
Caption: Appendix 01 (PDF)  Click here for additional data file

Genes (72): RPS17, H4C1, HNRNPK, HSPA2, RBBP7, FARSB, EIF4B, YTHDF3, VCL, HSPA8, H2BC14, AIFM1, CMBL, DDX3X, ACLY, EIF3C, RPL13, HMGA1, LRRC47, DNAJA2, RPL21, DDX6, HSP90AA1, RPS16, PCBP2, RPL3, PSMA6, PHB2, RPS27A, ASNS, PSMB4, SDHA, ACADVL, RPL13A, ALDH7A1, EEF2, SERBP1, ABCF2, ACTN4, RPL22, PARP1, YWHAZ, NUCLEOLIN, HMGB1, LGALS3BP, HSPA9, RPS6, G3BP1, EIF4A1, STRAP, RPL10, PCNA, UBAP2L, NPM1, PCBP1, CPS1, NSUN2, RPS26, FASN, MTDH, NAMPT, RPL4, CCT4, CAPG, ZNF622, ACAA2, SEC22B, RTCB, BTF3L4, HSP90AB1, TPM2, GSR
Column: pnas.2217476120.sapp.pdf-8-PUF60
Caption: Appendix 01 (PDF)  Click here for additional data file

Genes (21): EIF2S2, H1-4, H2AZ1, UBE2D3, CAPZB, CORO1B, ANXA6, H1-3, VPS26A, FXR1, YTHDF2, GAGE12I, JAK1, TOP1, CDV3, H1-2, NONO, S100A11, DNAJC7, CCDC124, TRIM28
Column: pnas.2217476120.sapp.pdf-9-BZW1
Caption: Appendix 01 (PDF)  Click here for additional data file

Paper: PMC9910500
